Source: Rummagene, which extracts columns of genes from supplementary tables. Genes are given as human symbols even where the study used another organism, and not in the table's order.

Genes (35): PPP1CA, IGFBP7, SERPINA1, APOA1, FETUB, AFM, APOC1, ARHGDIB, DDC, CDH5, C9, RNASE4, SERPINA3, SAA1, KIAA0825, LCAT, SHBG, CLEC9A, BTD, CA2, DBH, GPLD1, IPMK, C8B, ORM1, F13A1, CFHR5, MMP16, FCGR3B, AOC3, CRP, SERPINA10, SAA2, APMAP, KLKB1
Column: pr5c00251.nxml-2-Gene_name

Paper: PMC12604035
